Gene lists read by software from the paper's tables and supplementary files (Rummagene). Names were converted to human gene symbols, whatever the organism studied; row order is not kept.

Genes (18): ARID1A, ATM, BRCA1, BRCA2, CSF1R, EGFR, EPHB4, ERBB2, EZH2, KRAS, MET, NF1, PIK3CA, PTCH1, PTEN, ROS1, SYK, TP53
Column: oncotarget-08-86423.nxml--Gene
Caption: The number of mutations in baseline primary tumors was **3**  Thirty-three genes mutated in baseline tumor samplesBRCA2TP53ARID1AKRASNF1PIK3CACSF1RERBB2ROS1EPHB4METEZH2ATMEGFRPTCH1PTENBRCA1SYK

Paper: PMC5689695
